Paper: PMC12092257
Source: Rummagene, which extracts columns of genes from supplementary tables. Genes are given as human symbols even where the study used another organism, and not in the table's order.

Column: 41591_2025_3602_MOESM3_ESM.xlsx-Table_S6_olink_proteins-Supplementary_Table_S6_Proteins_in_analysis_Olink_data
Genes (168): SELL, SPARCL1, VCAM1, IL6, IL2, CX3CL1, REG1A, SERPINA5, ARTN, CCL2, DEFA1, STAMBP, CFHR5, CCL5, SAA4, CCL3, TNFSF12, FAP, LILRB5, CCL14, CCL23, LCN2, CD59, SOD1, IL17A, ENG, CDCP1, TGFBR3, VEGFA, CD244, THBS4, IL7, FCN2, TNFRSF9, IL10RA, IL33, LIF, TNFSF10, ANGPTL3, TIE1, REG3A, CCL20, CES1, HGF, CSF1, ICAM1, ITGAM, TNFSF11, PLA2G7, IL10RB, ADA, LILRB2, LTA, S100A12, TSLP, AOC3, PROC, CRTAC1, PRCP, GDNF, ST6GAL1, IL4, DNER, TIMP1, GAS6, CCL19, GP1BA, COL18A1, CD6, CST5, IL20RA, CXCL1, IL18, CXCL8, NCAM1, LYVE1, PCOLCE, FCGR3B, COMP, QPCT, TNC, OSMR, C2, IL7R, CST3, CCL28, FGF19, TNF, MBL2, CR2, C1QTNF1, TNXB, CD8A, PRSS2, NTF3, F11, AXIN1, MET, NID1, IL2RB, CCL8, KIT, PLXNB2, CHL1, LTBP2, CCL4, CD46, SERPINA7, IGFBP3, PAM, NGF, OSM, NRP1, VASN, TGFBI, NRTN, CA4, CCL25, IGFBP6, PLTP, LIFR, CD274, EFEMP1, CD5, CCL11, UMOD, CDH1, SIRT2, CCL7, NOTCH1, CXCL6, TCN2, CNDP1, IL10, ICAM3, MMP10, IL12B, CCL13, CA3, F7, LILRB1, TGFA, TIMD4, IFNG, KITLG, SLAMF1, CCL18, TNFSF14, CA1, CXCL10, IL17C, MFAP5, DPP4, CXCL9, APOM, CXCL11, FCGR2A, FETUB, IL13, CXCL5, SULT1A1, CD40, MEGF9, IL5, ANG, PTPRS, GNLY, TNFRSF11B

Column: 41591_2025_3602_MOESM3_ESM.xlsx-Table_S7_olink_DAP-Supplementary_Table_S7_Differential_analysis_results_of_proteins_Olink_data
Genes (98): KITLG, CX3CL1, REG1A, IL17C, IGFBP3, MEGF9, TGFBI, PAM, FETUB, VASN, ANGPTL3, TNFSF12, PROC, C1QTNF1, IL6, CXCL11, FAP, SPARCL1, CCL23, FGF19, CA1, ICAM1, THBS4, COMP, CXCL10, SERPINA5, SAA4, EFEMP1, LIFR, CXCL6, COL18A1, CST3, TIMD4, MFAP5, IL12B, CD244, CCL20, ADA, NRP1, CXCL8, CCL28, SULT1A1, CES1, TNF, IL10RB, LTA, IL7R, GAS6, TGFBR3, SLAMF1, CCL13, CXCL9, CCL5, GNLY, TNXB, CCL4, IL10, CXCL1, C2, AXIN1, DEFA1, DNER, TGFA, PCOLCE, CFHR5, VEGFA, PRSS2, IFNG, PRCP, CNDP1, SOD1, HGF, S100A12, APOM, CCL2, ST6GAL1, STAMBP, CDH1, QPCT, IL17A, OSM, CCL8, CD40, NID1, F7, LCN2, NOTCH1, TNFSF14, IGFBP6, CD46, TNFSF10, CSF1, CD59, CA3, TNFRSF11B, CXCL5, TIMP1, TIE1

Column: 41591_2025_3602_MOESM3_ESM.xlsx-Table_S17_TF_enrichment-Supplementary_Table_S17_Transcription_factors_and_targets
Genes (640): JAK3, SBNO1, NOTCH2, CTCF, MYH9, PAN3, KDM7A, CAMP, KIF1B, IRAG2, MEFV, GLRX5, SULF2, KANK2, HERC4, PIKFYVE, TMOD3, NEK2, FAM117B, STAT5B, RC3H1, DIAPH1, DYNC1H1, DEFA3, ELF4, JAK1, SSH2, FAM168A, AHCYL1, PRPF8, TET2, LRRFIP1, SVIL, STAT3, KMT2D, PER1, SIRPB2, GNAZ, ZFYVE16, FYB1, ABHD2, TOP1, RCOR1, PPP3CA, BCLAF3, MED13, NIPBL, SOD2, RNF25, MED13L, MCTP2, CLASP1, LCK, DCAF12, LYN, ETV6, SPTBN1, TMEM204, AP1G1, EMC3, UBR5, NHSL2, DOCK5, LY86, RAB2B, USP34, APP, PRRC2B, HEMGN, ASXL2, IGF2R, IFNK, CHD2, CEMIP2, CHSY1, AFF1, ZBTB16, KAT6A, MTERF4, RNF24, NFATC2, HOOK3, SEMA4D, EIF1AY, CHPT1, WNK1, SORT1, NCOA2, TCN1, SNX3, HIPK1, FAR1, GLG1, INPP5D, AMPD3, WDR6, ABCA1, GPBP1L1, REL, OXSR1, SLC4A1, PDK3, NOP10, TNFAIP3, CCL5, ITGB3, NIN, NCOA1, ODC1, PREX1, BATF, BAG1, CHD8, ADRB2, SIPA1L1, UBN2, NCOR2, UBR2, TMSB10, SEC14L1, FOXN3, ZFP3, RASSF5, RNF11, LPGAT1, MAP3K5, FUNDC2, MEF2A, PPP1CB, LPCAT2, SNCA, IQGAP1, FLNA, PHB2, HIP1, MRPS18B, CEACAM1, ADGRE3, KCNK10, UGGT1, DMXL2, EP300, ATP2B1, ENTPD1, PARP4, APOBEC3F, SFT2D2, CCS, KMT2E, BRWD3, DENND3, DNAJA4, YY1, PCNX1, OGA, MTMR1, DYRK1A, WDFY4, ADCY7, ZNF141, SKI, UBR4, PLXNC1, OSMR, CDC34, SNX27, KMT2C, RAD21, ISCU, WDR26, RNF145, ITPR2, UBN1, IPCEF1, MARF1, TXNDC5, FKBP5, AGO3, SMDT1, RERE, MRM1, AOAH, SBF2, ABCB10, FBXO7, TNFSF8, TCP11L2, IL17RA, CEACAM8, CBL, FHIP2A, DYSF, IRF2BPL, CLEC12A, CXCR4, GSPT1, CFLAR, KANSL1, BMX, PI4KA, TRABD2A, PAFAH1B1, ADIPOR1, TNRC6B, SCD, HAGH, PIK3IP1, ITGA9, TUT4, GCAT, CCDC78, APOBR, AHSP, ADAR, SETD5, XRN2, PIM1, SPARC, ZNF549, WIPF1, OPTN, SIRPB1, GPR84, ASCC2, FOXO4, MYL4, EIF4G1, BIRC6, ZNF780B, BMPR2, NLE1, NFE2L2, RASGRP3, LRP1, ABCG1, TSC22D3, PATL1, USP9X, MAPK1IP1L, EZH2, S100A9, POLR2A, HELZ, FTL, LMTK2, SOX6, DTX3L, YBX3, SEC16A, TPR, HK2, TFDP1, ATXN1, FOSL2, ZC3H4, GATA2, MAP4K4, SYNJ1, PRKCB, ZNF132, ACSL1, PRKDC, SERF2, SPTA1, E2F2, IQSEC1, PTPN12, WDFY3, MX2, XIAP, SELENBP1, ZNF558, NOTCH1, NCBP3, RPRD2, ZNF106, KAT2B, BPI, RNF111, BRAF, CLTC, FECH, SMCR8, ZNF329, KCNH7, SEL1L, CNOT1, N4BP1, ANKRD44, HNRNPA3, HERC2, ATP8B2, ELANE, CTSB, HIF1A, SP1, IFIT1B, SPATA6, ZMIZ1, GMPR, PRKD2, ESYT1, JCHAIN, ZNF778, TTC39C, TOR1AIP2, ZNF439, PIK3CD, LYST, ARHGEF12, TMEM165, KIDINS220, CCR4, GNS, MXD1, ITGA5, AGO1, MADD, POLR1D, HUWE1, BPTF, APAF1, FBXO9, N4BP2L2, SEC14L4, MXRA8, HSPA1B, EIF4G3, BLVRB, FCHO2, TACC1, LCN2, NPEPPS, ZNF446, ZFC3H1, TLN1, IFT52, FBXO2, FNIP1, CR1, SASH1, ATP2A2, NUP210, SAMHD1, TRAPPC9, TMEM131, PRF1, VCPKMT, OAZ1, SMG1, BPGM, POU2F1, PLEKHA2, NEDD9, PITHD1, ZNF10, HP1BP3, DNAJC3, CARD8, NF1, CCDC136, RALGAPA2, SLC25A37, CREBBP, PTBP3, SESN3, FRY, TENT2, MOCS3, F11R, EVI5, ALOX5, RC3H2, ATF7IP, FOXP1, VCL, F13A1, SCML4, MPP1, PRKAR1A, ADAM17, RBX1, EIF3L, CEP43, ALPK1, BBIP1, ADGRE5, DNAJB2, SH2B3, PTPRE, ARGLU1, SUPT6H, PPP2R2A, MGAM, POGZ, BCL2L13, UBE2H, GRAP, CTSG, RAB18, DNAJC6, DICER1, S100A8, AFF4, UVSSA, PRRC2C, EIF4G2, KDM1B, GANAB, CCNDBP1, SEC62, DYRK3, PAK2, MYADM, ID2, ZBTB18, DDX60L, SERPINB10, TRIM25, SPAG9, TRIM38, YIPF6, ARID1A, ARHGAP26, CHD7, AKAP13, LARP1, CNN2, KMT2A, DOLK, CPT1A, PIP4K2A, NCOA3, ZFP62, RAB27A, SOS1, APLP2, CELF2, LRRC37A, LARP4B, SLC45A3, ARVCF, TAB3, NCOR1, MPO, RIOK3, FIS1, GPCPD1, BNIP3L, BAZ2A, ABHD3, ANKRD11, MXI1, STX16, SIT1, MANBA, SLC15A2, MAK, GAPVD1, HDC, AZU1, HSPA5, EIF2AK1, CCND2, XPO7, DEFA4, SELENOK, ZNF652, TAF1, GIT2, BLTP2, TLE4, MED14, TRRAP, FAM120A, C1QBP, ZZEF1, RNF213, GIMAP6, YIPF4, CD177, DCAF6, BLTP1, SEC24D, TFB2M, CCR7, ACTN4, LGALS3, CAMK1D, CCDC71, TENT5C, ANAPC16, MLLT6, CREG1, SLC14A1, LNPEP, SON, SERPINB1, XK, DCAF7, ASAP1, HELZ2, ABCG2, CKAP5, TBXAS1, INO80D, SLC25A11, ZNF557, TPGS2, NFAT5, H6PD, AGO4, RUNDC3A, BCL6, CLSTN1, CHST15, CLIP1, CBX5, SPOPL, APBB1IP, USF3, ANXA1, PPM1A, TSPAN5, ITM2C, MARK3, RNASE6, USP3, IL6R, TRANK1, FNBP1, EPB42, IL15, ZNF343, SKA3, MKRN1, EP400, SORL1, ALAS2, CA1, ATXN2, SH3BGRL, HSPA1A, MSN, PTPRJ, SLC12A6, ATP2B4, ABCA13, ARAP1, JMJD1C, HLA-DMB, SOS2, PGGHG, ZNF226, SERPINA1, HIPK2, NBEAL2, TRIM58, ITPR1, MBP, HIPK3, GABARAPL2, SNTB2, MYO5A, PUM1, STAU1, FNDC3B, RAB11FIP1, ARID2, CPEB4, GAB1, TET3, RHOBTB1, MYCBP2, SRGN, ATL3, FNDC3A, RBM33, STIM1, ARG1, LATS1, DOCK8, CIAO1, EYA3, GRN, TBC1D22B, STRADB, ZNF287, TRIM10, MYOF, SPTAN1, EIF2AK2, GSK3B, DOCK2, TMC8, ARID1B, GRK3, OTUD4, CRISP3, CMC1, PLD1, SRRM1, COX7A2L, NCOA4, TESC, DSC2, PDE4B, TULP4, CMAS, RAB21, GYPB, RCOR3, MMP8, IL6ST, TGOLN2, RIPOR2, TRAK2, PHF21A, UBXN6, BOD1L1, MLEC, PICALM, JADE2, TAOK1, VPS29, IL7R, ZNFX1, MIMS2, TRIM5, S100A12, HTT, EPB41, FBXO32, IRF4, BTF3, COX19, UBA1, LHFPL5, ZFYVE26, PRDX6

Column: 41591_2025_3602_MOESM3_ESM.xlsx-Table_S17_TF_enrichment-Unnamed_1
Genes (70): TET3, LTF, ZNF652, KMT2A, USF3, NCOA1, MXI1, SOX6, ELF4, AHR, FOXO3, ZNF780B, ZNF446, ZNF778, BPTF, ZNF226, SP1, SKI, SCML4, STAT3, STAT5B, MXD1, ZBTB16, NCOA3, TET2, TFDP1, ZFP62, IRF4, ZNF473, NCOA2, REL, NFATC2, ZNF132, ZNF18, HIF1A, NFE2L2, ARID2, MTERF4, BATF, ZBTB18, ZFP3, POU2F1, ERG, ZNF329, GPBP1L1, SON, FOXO4, GATA2, YY1, MEF2A, FOSL2, E2F2, TF, ZNF343, ZNF10, NFAT5, CTCF, FOXP1, PHF21A, ZNF557, FOXN3, ZNF287, ZNF549, YBX3, BCL6, ZNF141, BAZ2A, ZNF558, ETV6, ZNF439

Column: 41591_2025_3602_MOESM3_ESM.xlsx-Table_S19_300TZ-Supplementary_Table_S19_Differential_analysis_results_of_proteins_metabolic_clusters_300TZ_olink_data
Genes (45): DNER, CX3CL1, CXCL5, CCL28, TNFRSF11B, CXCL1, CXCL8, SIRT2, CXCL9, CCL19, OSM, TNFRSF9, CD244, TNFSF12, CXCL11, IL18, AXIN1, CD5, IL6, CCL11, CD40, KITLG, TNFSF10, IL10, TNFSF14, LTA, CCL25, HGF, CD6, IL7, CCL4, TNF, CDCP1, ADA, CCL3, CXCL10, STAMBP, CCL23, TNFSF11, CCL20, SULT1A1, CXCL6, CD8A, CST5, VEGFA
